Paper: PMC3435949
Source: Rummagene, which extracts columns of genes from supplementary tables. Genes are given as human symbols even where the study used another organism, and not in the table's order.

Column: sensors-12-09862.nxml--Coefficients
Caption: we have obtained the following coefficients for an 11th-order expansion that are listed in **Table 2**  Calculated coefficients from the spectral approximation methodC1C2C3C4C5C6C7C8C9C10C11
Genes (8): C12orf57 C3 C5 C7 C2 C4A C9 C6
